Source: Rummagene, which extracts columns of genes from supplementary tables. Genes are given as human symbols even where the study used another organism, and not in the table's order.

Genes (109): ABT1, ACLY, ANLN, ANXA1, ARHGAP32, ARHGAP33, ATAD2, AURKA, AURKB, BSG, CAB39, CAPG, CCDC6, CCNB1, CCT6B, CD44, CD47, CDCA5, CEBPB, CENPF, CNN2, CNN3, COPS2, CORO1C, CRKL, CRYBG1, CSDE1, CSK, DBN1, DIAPH1, EIF4G2, ERBIN, EVPL, FAF2, FANCM, FLNA, GRB2, GRIA3, GSPT1, HCCS, HSPH1, HUWE1, IRF2BP2, ISG20, IVL, KALRN, KARS1, KIF22, KIF23, KIF2C, KRT81, LAD1, LAMA1, LAMB1, LAMTOR5, LMO7, LONP2, LSM12, LSR, MAFK, MEMO1, MKI67, MTHFD1L, MYLK, MYO1F, NACC1, NAMPT, NAXE, NSFL1C, NTMT1, NUSAP1, P4HA1, PDLIM2, PDLIM7, PFKP, PKD1, PLIN3, PLOD3, PPP3CA, PRXL2A, PSMD5, PSME3, QSOX1, RAB31, RAB6A, RACGAP1, SH3BGRL3, SH3GL1, SLC2A1, SLC4A7, SLC5A6, SNX3, SRPK1, STK24, STX12, STXBP2, TDRD15, TGM1, TPM1, TPM4, TPX2, TRIO, TTF2, UBXN1, UHRF1, VASP, WDR76, YKT6, ZFHX3
Column: media-2.xlsx-LapvsEGF_Nuclear_down_PSMs-Gene_name

Genes (112): ACAA2, ACADM, ACOT8, ACTR1B, ARHGAP10, ARHGEF7, ATM, BAP1, BPTF, BRD3, CAAP1, CCDC146, CENPB, CIRBP, CNP, CORO7, COX7A2L, CTSL, DENND2D, DHX8, DIDO1, DNTTIP1, EEFSEC, EHHADH, EIF2B1, EIF2B2, EIF2B3, EIF2B5, ELAC2, ELMO2, EPG5, ERAL1, EXOC3, FDXR, FECH, FNBP1L, FRYL, FYTTD1, GCA, GLDC, GLYR1, GRHL2, GTF2F2, HIRA, IBA57, ICE1, INTS3, KDM2A, LARP7, LOC102724023, LUC7L, MBD1, MCEE, MED10, MIDEAS, MIS12, MPP7, MRRF, MTHFD2, NFIB, NKRF, NXF1, OXSM, PAK1IP1, PBRM1, PCF11, PHF8, PLRG1, PMS2, POGZ, PPHLN1, PPIL1, PPIL2, PPP1R10, PRCC, PWWP2A, RAB3GAP2, RAD21, RAD50, RBMX2, RFX5, RPP30, RPP38, SAFB2, SCAF11, SETX, SNRPF, SP140L, SPEN, SRBD1, SUGP1, SYMPK, TAF3, TAF4, TENT4B, THOC2, THYN1, TRIM3, TRMT1L, TRRAP, UNG, USP48, VGLL1, VPS11, WDR13, WDR37, WDR82, WIZ, XPC, YARS1, ZC3H11A, ZNF512
Column: media-2.xlsx-LapvsEGF_Nuclear_up_PSMs-Gene_name

Genes (108): ACLY, ACTN1, AGR2, AGRN, ANLN, ANXA1, ATAD2, ATAD3B, ATP5F1A, ATP5F1B, ATP5MG, ATP5PB, ATP5PF, ATP5PO, AURKA, AURKB, BSG, CAB39, CCNB1, CD44, CDCA5, CDK1, CEBPB, CNN2, CNN3, CORO1C, CPEB4, CRYBG1, CSDE1, DBN1, DIAPH1, DLD, ECT2, EFHD2, EIF3A, EIF3CL, EIF3F, EIF3H, EIF3L, EIF3M, EIF4G2, EPPK1, FLNA, FLNC, GIGYF2, HSPB1, HSPH1, HUWE1, IARS1, IGF2R, IPO5, IRF2BP2, IVL, KARS1, KGD4, KIF22, KIF2C, KIFC1, KRT17, KRT18, KRT24, KRT80, KRT81, KTN1, LAD1, LCP1, LMO7, MACF1, MKI67, NEFM, NUSAP1, P4HA1, PABPC4, PDHA1, PDHB, PDLIM2, PDLIM7, PFKP, PLOD3, PLS3, PNP, PPP1R18, PRC1, PRXL2A, RAB31, RACGAP1, RAP2B, SACK1H, SDHB, SFN, SKIC2, SLC12A9, SLC1A5, SLC4A7, SNX3, SQOR, SRPK1, TAGLN2, TFRC, TGM1, TIMM50, TM9SF2, TMEM65, TOP2A, TPX2, UHRF1, VIM, ZYX
Column: media-2.xlsx-LapvsEGF_Nuclear_Down_Area-Gene_name

Genes (61): ANXA3, ANXA5, ARGLU1, ATRX, CASZ1, CBX1, CENPB, CHMP4B, CHTOP, CIRBP, CLTA, COX7A2L, CPNE1, CYFIP2, DENR, DYNC1I2, EDF1, ERH, EXOC3, FNBP1L, FOXA1, FYTTD1, H1-0, H1-3, H2AC21, H3-3A, H3-7, H3C15, HMGN1, HP1BP3, INTS2, KRT1, KRT10, KRT2, KRT77, KRT9, LSM6, MT-ND4, MTERF1, NDUFA7, NDUFAB1, NDUFB11, NDUFC2, NFIA, NKTR, NUMA1, OXA1L, PIN4, PREX1, RGPD5, RPL28, RSF1, S100A6, SEC61A1, TAF15, TOMM5, WDR13, ZC2HC1A, ZKSCAN1, ZMYM3, ZNF512
Column: media-2.xlsx-LapvsEGF_Nuclear_up_Area-Gene_name

Genes (63): ANKRD30A, ANXA1, ASNS, BAG3, BAIAP2L1, CARMIL2, CD44, CDK2, CHORDC1, CKAP5, CRYBG1, CSDE1, CTNNA1, DIAPH2, EHD4, EML4, ERO1A, FAT3, FERMT2, GCLM, GEMIN5, GRK2, HECTD1, HSPA4L, HSPH1, ITGA2, ITGB1, IVL, JPT1, KPNA2, KRT81, LAMB1, MARK2, MMS19, MYO1E, NAIP, NRBP1, NUDT1, OGA, PFKFB3, PFKP, PLOD1, PRMT3, PSAT1, PSME4, RHPN2, RRM2, S100A9, SH3GL1, SQLE, SUGT1, TACC1, TBCB, TBK1, TK1, TMTC3, TRIM16, UBE2C, UBE2D1, UBE2G1, UBE2T, ZPR1, ZYX
Column: media-2.xlsx-LapvsEGF_Cyto_Down_PSMs-Gene_name

Genes (92): AARS2, ACOT8, AFG3L2, AGK, AKAP13, ARRB1, ATAD3B, ATP6V0D1, AUH, BCKDHA, BKGD, CANT1, CCDC51, CGREF1, CHID1, COG7, COMTD1, COQ8A, CPD, CRNKL1, CUX1, CYB5R1, CYP51A1, DBT, DOP1B, DST, ECSIT, EGFR, ELAPOR1, EPB41L1, ERMP1, ETFDH, FAR2, FECH, GADD45GIP1, GHDC, GON4L, GTF2I, HEXA, HNRNPH2, KRT79, KYNU, MCM2, MCM6, MRPL1, MRPL40, MRPL43, MRPL44, MRPL47, MRPL49, MRPS18C, MRS2, MTIF2, NDUFS2, NDUFS7, NDUFV1, NEBL, NFYC, OXA1L, PAPOLA, PC, PDCD4, PLXNB2, PPP4R3A, PREX1, PTPRD, PTPRF, PXMP4, RABL3, RHOT1, SART3, SCFD2, SLC25A13, SPTAN1, SPTBN1, SPTBN2, SSH3, ST3GAL4, STARD9, STX7, SUOX, TAPBP, TCOF1, TIMM10, TIMM22, TJP2, TMEM63A, TMX2, TRIM3, VPS45, VTCN1, WDR55
Column: media-2.xlsx-LapvsEGF_Cyto_Up_PSMs-Gene_name

Genes (56): AGRN, ANXA1, ARF6, ASNS, BAG3, BZW1, CD44, CDC123, CHORDC1, CKAP5, COTL1, CRYBG1, DUSP3, ERO1A, FADD, FDFT1, FLNC, GCLM, GEMIN5, GLRX, H3-3A, HECTD1, HSPA1B, HSPA2, HSPH1, ITGA2, ITGB1, IVL, JPT1, KPNA2, KRT80, KRT81, LMCD1, LRRC15, MACF1, MYO1E, NRBP1, PFKFB3, PFKP, PSAT1, PXN, RRM2, S100A9, SFN, SH3BGRL3, ST14, SUGT1, TK1, TOP2A, TRIM16, TUBB3, TUBB6, TXNDC9, UBE2C, UBE2T, UCK2
Column: media-2.xlsx-LapvsEGF_Cyto_Down_Area-Gene_name

Genes (84): ABCB8, ABCD3, AFG3L2, AGK, ATP5F1A, ATP5F1B, ATP5F1C, ATP5MG, ATP5PB, ATP5PO, ATP6V0D1, BCAM, BCKDHA, COMTD1, COX5B, COX6C, CPD, CYB5R1, CYC1, DBT, DGLUCY, EGFR, ERAL1, ERBB2, ERLIN2, ETFDH, FAM162A, FAR2, FLOT1, GADD45GIP1, GM2A, GOLPH3L, GTF2I, HINT2, IMMT, KGD4, LETM1, LGALS3BP, MAVS, MRPL17, MRPL19, MRPL44, MRPL50, MRPS7, MRS2, MT-CO2, MTCH2, NCSTN, NDUFA10, NDUFA12, NDUFA13, NDUFB10, NDUFB4, NDUFB8, NDUFS2, NDUFS5, NEBL, OXA1L, PDCD4, PHB1, PHB2, PPT1, PREX1, RAB22A, SAMM50, SDHB, SFXN1, SLC25A1, SLC25A10, SLC25A11, SLC25A12, SLC25A13, SLC25A24, SLC25A3, SLC25A40, SLC25A5, SURF1, TFAM, TOMM70, UQCRB, UQCRC2, VDAC1, VDAC3, VTCN1
Column: media-2.xlsx-LapvsEGF_Cyto_up_Area-Gene_name

Genes (127): ACLY, ACOT7, AFDN, ANLN, ANXA1, ATAD2, ATXN2L, AURKA, AURKB, BSG, CAPG, CAPRIN1, CASK, CBX2, CCDC6, CCNB1, CCT5, CD44, CD47, CDC37, CDCA5, CEBPB, CENPF, CNN2, CNN3, CNOT1, COLGALT1, CORO1C, CROCC, CRYBG1, CSDE1, DAAM1, DBN1, DNAJC7, ECPAS, ECT2, EHD2, EIF3J, EIF3K, EIF3L, EIF4G2, EMC2, EPS8L1, ERBIN, FLNA, G6PD, GDI1, GRB2, GRIA3, HCCS, HSPH1, HUWE1, IGF2R, IPO7, IVL, KARS1, KIF22, KIF2C, KIFC1, KPNA2, KRAS, KRT81, LAD1, LAMA1, LARP1, LMO7, LRP2, MAFG, MKI67, MLF2, MVP, MYO18A, MYO1D, MYO1F, MYOF, NACC1, NCOR2, NSFL1C, NTMT1, NUSAP1, P4HA1, PDLIM2, PDLIM7, PFDN2, PFKP, PKD1, PLIN3, PLOD3, POP1, PPP1R18, PPP2CA, PPP4C, PRXL2A, PSMD5, PSME3, QSOX1, RAB6A, RACGAP1, RIF1, RPS6KA4, SCYL1, SH3BGRL3, SH3GL1, SLC12A9, SLC2A1, SLC4A7, SLC5A6, SPINT1, STIP1, STK24, STRAP, STX12, STX4, TAF2, TGM1, TMEM63A, TOMM34, TOP2A, TPX2, TTF2, UHRF1, VCL, VPS36, YKT6, ZNF185, ZNF217, ZYX
Column: media-2.xlsx-LapIPATvsEGF_Nuclear_down_PSMs-Gene_name

Genes (92): ABCC6, ACAA2, ACADM, ALDH1B1, ATM, ATP6V1C1, ATP6V1D, ATRX, CAAP1, CBX5, CDC42BPB, CENPB, CHCHD6, CIRBP, CLMN, COL6A3, COX7A2L, CRAT, CTNNA3, DARS2, DECR2, DIDO1, ECI2, ELAVL2, ELMO2, ESRP2, FYTTD1, GCA, GLDC, GOLM1, GPATCH8, GRHL2, GTF2F2, IBA57, ICE1, INTS3, INTS7, JADE3, KIF27, KRT16, LUC7L, MCEE, MPHOSPH8, MPP7, MRPL22, MRPL50, MRPS31, MRPS6, MRRF, MTCH1, MTHFD2, MTIF3, NCOA5, NDUFA7, NDUFB5, NDUFB9, NIPBL, NME3, NOP14, NUMB, NXF1, PBRM1, POGZ, POLG2, POLR2A, PPIL1, PRCC, PTCD1, RBBP6, RMND1, RSF1, SCO2, SETD1A, SRBD1, SYNE2, SYNPO, TAF4, TENM3, THYN1, TRMT1L, UHRF2, USP48, UTP14A, VPS11, WDR13, WDR46, XPC, ZC3H11A, ZC3HC1, ZMYM3, ZNF236, ZNF512
Column: media-2.xlsx-LapIPATvsEGF_Nuclear_up_PSMs-Gene_name

Genes (108): ABCC1, ACLY, ACTN1, AGRN, ANLN, ANXA1, ATAD2, ATP5MG, ATP5PB, AURKA, AURKB, BCS1L, BSG, CAB39, CCNB1, CD44, CDCA5, CEBPB, CENPF, CLUH, CNN2, CNN3, COLGALT1, CORO1C, CRYBG1, CSDE1, CTNNA2, DBN1, DHODH, DIAPH1, DLD, DLST, ECT2, EPS8L1, ERBIN, FLNA, FLNC, GART, GTPBP1, HCCS, HPCAL1, HSP90AA1, HSP90AB1, HSPB1, HSPH1, HUWE1, IGF2R, IPO5, IPO7, IRF2BP1, ISG20, IVL, KIDINS220, KIF22, KIF2C, KIFC1, KPNA2, KRAS, KRT73, KRT80, KRT81, LMO7, LUZP1, MACF1, MKI67, NAA15, NUSAP1, OGDH, P4HA1, PDLIM2, PDLIM7, PFKP, PLOD1, PPP1R18, PRC1, PRXL2A, PSMD5, PSME1, RAB31, RACGAP1, RAP2B, RHOA, RRAS, RRAS2, SFN, SLC12A9, SLC16A3, SLC1A5, SLC2A1, SLC4A7, SLC5A6, SNX3, SPINT1, SQOR, SRPK1, STXBP2, STXBP3, TGM1, TMEM65, TMTC3, TOP2A, TPM4, TPX2, TUBA4A, UHRF1, VIM, ZNF217, ZYX
Column: media-2.xlsx-LapIPATvsEGF_Nuclear_down_Area-Gene_name

Genes (63): ACAA2, ANXA5, ARGLU1, ATRX, CBX1, CDKN2AIP, CHCHD6, CHMP4B, COX7A2L, CTSL, DENR, EIF2B1, ERH, FSAF1, FYTTD1, H1-0, H1-10, H2AC20, H2BC1, H3-3A, H3C15, HMGB2, HMGN1, HP1BP3, KRT1, KRT10, KRT2, KRT77, LMNB1, MCEE, MRPS30, MT-ND4, MYO7A, NDUFB11, NFIA, NHP2, NUMA1, OXA1L, PAXX, PCNP, PIN4, POF1B, PQBP1, PYCR2, RCC1L, RFX5, RGPD5, RPS19BP1, SAFB, SCAF11, TAF15, THOC7, TMEM14C, TRPS1, UQCRH, USF2, WDR13, XTBD1, ZKSCAN1, ZMYM4, ZNF24, ZNF384, ZNF512
Column: media-2.xlsx-LapIPATvsEGF_Nuclear_up_Area-Gene_name

Genes (88): AGRN, ANXA1, ASNS, BAG3, BAIAP2L1, BRK1, BSG, BZW1, CARMIL2, CD44, CDK1, CDK2, CHORDC1, CKAP5, CNOT9, CRYBG1, CTNNA1, DCK, DNAJA1, DNAJC7, DUSP3, EIF4G2, EIF4G3, EML4, ERO1A, EVPL, FAM50A, FDFT1, GCC2, GCLM, GEMIN5, GGA3, GGPS1, GOLGA3, GRK2, HECTD1, HSPA4L, HSPH1, HTT, IGSF8, ITGA2, ITGB1, IVL, JPT1, KPNA2, KRT76, KRT81, LARP1, MRTO4, MYO1E, NAIP, NCAPG, NIN, NRBP1, PABPC3, PFKFB3, PFKP, PLOD1, PRMT3, PRPF19, PRPF31, PRPF8, PSAT1, PSMA4, PUF60, RIC8A, RNF114, RRM2, S100A9, SACK1H, SNRPA1, SPAG9, SRPK1, STK3, STRN4, SUGT1, SYCP1, TBC1D9B, TPBG, TSLIG3A, TUBB3, UBE2C, UBE2D1, UBE2D3, UBE2O, UBE2T, YBX3, YES1
Column: media-2.xlsx-LapIPATvsEGF_Cyto_down_PSMs-Gene_name

Genes (99): AARS2, ACAD9, ACOT8, ACSF2, AGK, ALDH6A1, ARRB1, ASAH1, ASTE1, BCKDHA, BKGD, CANT1, CARS2, CCDC51, CDK5RAP3, CGREF1, CHID1, COG5, COG7, COQ8A, CPD, CRNKL1, CYB5R1, CYP51A1, CYRIA, DBT, DOP1B, DRG2, ECI2, EGFR, EPHX2, ERAL1, ETFDH, EXD2, FAR2, FECH, FNBP1L, GADD45GIP1, GATB, GHDC, GOPC, GTF2I, HEXA, HINT2, KIF13B, KYNU, L2HGDH, LETM1, LHPP, LMAN1, MAN2A1, MRPL11, MTHFD2, MTIF2, NADK2, NARS2, NDUFS2, NDUFV1, NEBL, NEU1, NOA1, OXA1L, PC, PCCB, PDCD4, PDHX, PIGT, PLXNB2, POLRMT, PRCP, PREX1, PRODH, PTPRD, RAB11B, RAB27B, RABEP2, RGL1, RPS6KA5, RTN4IP1, SCFD2, SCIN, SCO1, SPTBN1, SSH3, STARD9, STOM, STX4, STX5, SULT1A4, TAPBP, THUMPD1, TJP2, TLK1, TMEM63A, TMX2, UROD, VPS13D, VPS45, VTCN1
Column: media-2.xlsx-LapIPATvsEGF_Cyto_up_PSMs-Gene_name

Genes (63): AGRN, ANKRD17, ANXA1, BAG3, BCL10, BZW1, CD44, CHORDC1, CLTB, COTL1, CRYBG1, DDX5, EFEMP1, EFHD2, ERO1A, EZR, FDFT1, FERMT2, FLNC, GEMIN5, GNB2, HECTD1, HMGB2, HSPA1B, HSPH1, IGSF8, ITGA2, ITGB1, IVL, JPT1, KIF1B, KPNA2, KRT74, KRT80, KRT81, LMCD1, LRRC15, METAP1, NRBP1, P4HA1, PFKFB3, PFKP, PPP4C, PSAT1, PUF60, RRM2, S100A6, S100A9, SFN, SH3BGRL3, SMC4, ST14, SUGT1, TEP1, TK1, TOP2A, TUBB3, TUBB6, TXNDC9, UBE2C, UBE2T, USP15, VIM
Column: media-2.xlsx-LapIPATvsEGF_Cyto_down_Area-Gene_name

Genes (84): ABCB8, ABCD3, ABHD10, ACADM, ACADSB, AFG3L2, AGK, AKR7L, ALDH6A1, ATP5F1A, ATP5F1B, ATP5F1C, ATP5F1D, ATP5MG, ATP5PO, BCAM, BCAS1, BCS1L, CA12, COMTD1, COQ8A, COQ9, CPD, CPS1, CYP51A1, DAG1, DAP3, DHODH, ELAPOR1, ERAL1, ERBB2, ERLIN2, ETFDH, FAM162A, FAR2, GAA, GADD45GIP1, GM2A, GOPC, GTF2I, IMMT, LETM1, LRRC1, MLPH, MRPL13, MRPL17, MRPL19, MRPL4, MRPS18B, MTIF2, NDUFA5, NDUFA9, NDUFB10, NDUFB4, NEBL, PDCD4, PGM5, PHB1, PHB2, PPT1, PREX1, PRODH, RER1, RPS6KA5, SAMM50, SDHB, SDHC, SFXN1, SLC25A1, SLC25A10, SLC25A11, SLC25A12, SLC25A13, SLC25A22, SLC25A24, SLC25A3, SLC25A4, SORL1, STX4, STX5, TFAM, TMEM165, UQCRC2, VTCN1
Column: media-2.xlsx-LapIPATvsEGF_Cyto_up_Area-Gene_name

Genes (25): AGR2, ARHGEF7, CDC37, CNOT9, CPNE1, DAG1, DUSP3, EFEMP1, EGFR, ERBB2, ERBIN, FERMT2, GRB2, HSP90AA1, ITGB1, LRP2, MVP, PHB1, PPP2CA, RPS6KA5, RRAS, SETX, STAT3, STK3, TPBG
Column: media-4.xlsx-EGFR_ERBB2_AKT-Gene_name

Genes (59): ACLY, ANLN, ANXA1, ATAD2, AURKA, AURKB, BSG, CAB39, CCNB1, CD44, CDCA5, CEBPB, CENPF, CNN2, CNN3, CORO1C, CRYBG1, CSDE1, DBN1, DIAPH1, ECT2, EIF4G2, ERBIN, FLNA, HCCS, HSPH1, HUWE1, IGF2R, IVL, KARS1, KIF22, KIF2C, KIFC1, KRT81, LAD1, LMO7, MKI67, NUSAP1, P4HA1, PDLIM2, PDLIM7, PFKP, PLOD3, PPP1R18, PRXL2A, PSMD5, RAB31, RACGAP1, SLC12A9, SLC2A1, SLC4A7, SLC5A6, SNX3, SRPK1, TGM1, TOP2A, TPX2, UHRF1, ZYX
Column: media-5.xlsx-DOWN_nuclear-Gene_name

Genes (9): ACAA2, ATRX, CENPB, CIRBP, COX7A2L, FYTTD1, MCEE, WDR13, ZNF512
Column: media-5.xlsx-UP_nuclear-Gene_name

Genes (33): AGRN, ANXA1, ASNS, BAG3, BZW1, CD44, CHORDC1, CKAP5, CRYBG1, ERO1A, FDFT1, GCLM, GEMIN5, HECTD1, HSPH1, ITGA2, ITGB1, IVL, JPT1, KPNA2, KRT81, MYO1E, NRBP1, PFKFB3, PFKP, PSAT1, RRM2, S100A9, SUGT1, TK1, TUBB3, UBE2C, UBE2T
Column: media-5.xlsx-DOWN_cyto-Gene_name

Genes (24): AFG3L2, AGK, BCKDHA, COMTD1, COQ8A, CPD, CYB5R1, CYP51A1, DBT, EGFR, ERAL1, ETFDH, FAR2, GADD45GIP1, GTF2I, LETM1, MTIF2, NDUFS2, NEBL, OXA1L, PDCD4, PREX1, SLC25A13, VTCN1
Column: media-5.xlsx-UP_cyto-Gene_name

Paper: PMC11014527
